Source: Rummagene, which extracts columns of genes from supplementary tables. Genes are given as human symbols even where the study used another organism, and not in the table's order.

Genes (7): F7, F9, F8, ATP5PF, F3, F5, F2
Column: medinform_v14i1e77699.nxml-Table_4-Disorder_category

Paper: PMC12848494
